Paper: PMC10864218
Gene lists read by software from the paper's tables and supplementary files (Rummagene). Names were converted to human gene symbols, whatever the organism studied; row order is not kept.

Column: mmc1.docx-1-Gene_names
Genes (7): SLC1A1, SLC1A5, SLC2A2, SLC2A5, SLC38A2, SLC3A1, SLC5A1
